Source: Rummagene, which extracts columns of genes from supplementary tables. Genes are given as human symbols even where the study used another organism, and not in the table's order.

Genes (7): SOX9 CD44 ITGA6 CCN1 YAP1 ITGB4 GAPDH
Column: 12915_2024_Article_2062.nxml-Table_1-Gene

Genes (5): CD44 YAP1 ITGA6 SOX9 ITGB4
Column: 12915_2024_Article_2062.nxml-Table_2-Antibody

Genes (6): ITGA6 SOX9 YAP1 CD44 GAPDH ITGB4
Column: 12915_2024_Article_2062.nxml-Table_3-Antibody

Paper: PMC11568593
